Gene lists read by software from the paper's tables and supplementary files (Rummagene). Names were converted to human gene symbols, whatever the organism studied; row order is not kept.

Genes (98): LDLRAD4, SLC35A5, DDO, KRTAP2-4, MUC4, DMD, PPP4R1, SLITRK3, TROAP, HILPDA, HOXB6, GCM1, SLC39A8, KMT2E, GAMT, FRRS1L, VPS29, MAPK9, PPP6R3, ZMYND11, ANK3, ZFP62, DNASE1, TMEM221, SYT16, EDEM1, KANK1, SYNDIG1L, OBSCN, TP53AIP1, OSBPL7, CENPN, NSA2, EFCAB14, SNX18, OR51E2, UGT2B17, CMTM5, KCNE2, ARIH2, GSG1, ZXDC, NLRP13, LEMD1, PON2, MORN4, SEC14L4, MCF2, PAOX, ADSS1, OPN1LW, BMP5, SPNS1, SLC22A8, EEFSEC, DOCK5, MAPK7, METTL24, OR2C1, TGM5, HMGXB3, CABP2, WDR49, SLC12A6, ASGR1, LYRM7, CXCL14, ACVR1C, GSTZ1, ENPP2, KLF1, ALPK2, SLC4A4, SLC25A32, GCN1, DDX19B, CD4, TNFSF15, ADCY1, MYB, C12orf57, MDH1B, GSPT1, ITGAM, VSTM4, ARL6IP4, ZNF615, CEACAM21, SPATA16, IFITM1, METTL1, TMIE, TRPC7, CACNA1G, HSPA8, WFDC9, KANSL1, LILRA4
Column: Data_Sheet_1.docx-0-NAME
Caption: rank order of genes with top enrichment score and their heatmap is shown in **Supplementary Table 1**  Click here for additional data file

Genes (18): LDLRAD4, METTL1, CD22, KMT2E, PRR21, ZNF619, XYLT1, OPN1LW, NLRP13, CAPN12, GTF2A1L, ZNF843, OR51E2, ANK3, ECH1, WDR77, VPS29, CISD2
Column: fcvm-08-763858.nxml--Unnamed_1
Caption: reduce the false positive rate. Two thousand six hundred eighty-two lncRNA (1,568 up and, 1,11**4**)  Differentially expressed mRNAC18orf1METTL1MLL5VPS29OPN1LWOR51E2ANK3NLRP13PRR21CISD2CAPN12ECH1CD22ZNF843XYLT1ZNF619WDR77GTF2A1L

Paper: PMC8631435
